Gene lists read by software from the paper's tables and supplementary files (Rummagene). Names were converted to human gene symbols, whatever the organism studied; row order is not kept.

Genes (1957): BBS10, SULF2, IL6R, PPP1CC, JARID2, SOAT2, LRRN1, TSHR, TMEM170B, RCAN2, ABTB3, SIL1, VPS13C, GFRA3, FGF13, REEP1, REL, DRGX, BLZF1, UBE2E2, TMEM131, SLC36A2, PRDM14, AREL1, UBR2, STEAP1, SUCLA2, LRRC37A3, ARID1B, ANO5, SCARF2, DNAJB11, FAM169A, GALNT7, C10orf71, DNAJC6, ZNF692, ZNF804A, AIM2, RPE65, NBEA, CEP63, GPR20, POLR2J2, CDH20, RMP64, PRRC2B, KYAT1, USP13, CDK5RAP2, ABCB10, OMG, SLC19A1, ARHGAP12, HDDC2, ADGRA3, PDE4B, RNLS, GPR26, TMEM237, SLC12A8, ATP10A, DNAH14, CPED1, ANAPC10, AFF3, HSD17B12, ASGR2, HRCT1, TMEM266, CCND2, PLD1, KNOP1, GUCY1B1, PKIA, HYI, ESR1, COL6A3, VAMP7, CARS1, GATAD2A, SLCO3A1, SH3BP5L, P2RY8, DMRTA1, C8orf34, DLX2, ARHGEF7, PSKH2, ZFP36L1, RCAN1, AIMP1, ASXL2, SLC29A4, HIVEP3, SPTA1, ABCA8, PTMA, ALDH1A2, TXNL1, MFSD6, SGPP1, MKRN1, CEP128, NIPAL1, ERAP1, FBXW7, KCNK10, SNAPC3, MITF, SLC25A5, BUD13, PADI1, MACF1, IFT81, ST6GAL1, PLXNA4, XPO7, TSPYL2, NCOR2, NRIP1, KCNIP1, ANKRD17, LACTB, UBAC2, SLTM, AKAP1, BEND5, ROBO2, PRDM11, NECTIN1, RELT, NIBAN1, SLC22A23, KCTD18, GRHL3, RHOB, MRNIP, RPAP3, IRAG1, NCOA2, ADGRL2, ETS1, METAP1D, FRYL, CCL28, C22orf42, LIN9, ETV3, ZNF200, MBOAT1, SLC44A3, RGS17, NT5C2, USP9X, ACKR3, RTN4, GRSF1, PIAS1, MRPL15, CDKL2, C1QTNF3, RHOU, KIAA1958, DCLK3, PDE3A, ABHD12B, DCPS, PRORP, MAP3K5, HACD2, ATP1A1, YPEL2, CLDN14, SPATA6, FHL1, LDLRAD3, ABCG1, DCBLD1, BMP2, MKLN1, PIK3R5, TINAGL1, MSI2, PRSS2, SIGLEC16, PPP2R2B, MTURN, SMARCAL1, MED13, DIPK1C, UVRAG, RHOXF2, PCDH9, COMMD1, IRGC, C5orf63, CFL2, ZMAT3, TIPRL, HMGN5, EMP1, TANK, SASH1, FGD4, MARCHF1, AKNAD1, COQ2, PDE4A, NFKB1, UNC5D, CYP1B1, BRCA2, PDGFRA, MBTD1, ARHGEF17, PYGL, COX14, UBE2G1, CAMKK2, MERTK, DGKB, ANK3, SNX29, MARCKS, TBATA, UNKL, SMAD2, ARL5C, ROCK1, MYO1D, LILRA1, HNRNPD, VDAC2, RGL1, SMARCD3, ZNF644, POLR2C, SECISBP2, TACC1, REV1, HTR3A, TIAM1, TRIO, MEAK7, NDUFV2, PCSK1, CH25H, FNDC1, DPP4, PLEKHA7, PCCA, FUT8, THRAP3, VEGFA, DNAAF6, PRRG4, IFI27L2, RNF7, MTMR6, FOXI1, PLCB1, GSK3B, PWWP2A, ASAP2, CELA1, SLC41A2, NTPCR, SLFN12L, AMD1, FEZ1, BNIP3L, TMEM217, TTLL5, UBL3, CYSLTR1, TGFBR3, MRPS6, BCAM, ZNF518B, CWC27, SLC5A3, OR1D5, PWP2, FGFBP1, MYO1E, GSTA4, UPP2, SORBS1, SLC25A13, KCNA5, TNN, RGPD3, GATA6, TAB2, TMED7-TICAM2, JAZF1, FNDC3A, ACSL3, PSMD3, PLK2, DAD1, STXBP5, PPEF2, TTC8, THBS1, NME9, GCLC, ZNF280D, MORC1, HHAT, GABBR1, OR10T2, PLCB4, EIF5AL1, CALM2, SH3TC2, TBC1D4, DHRS4, SLCO4C1, KIAA0319, PLPP3, FAM168A, MAGEB2, METTL4, TRAF3IP2, TMEM108, BCAS4, ATG16L1, ELN, PDE4D, WLS, PITRM1, ZDHHC18, CMTM8, RALGAPA2, POM121C, ABHD17C, JAM2, FBXW11, DDI1, LDLRAD4, PAM, SYBU, SETMAR, RETREG1, BAIAP2L1, PADI6, IGSF10, IL32, PPM1H, FMO5, RAD23B, GOT2, UBE4B, LONRF3, CDK13, STARD4, DEPTOR, SLMAP, AHR, SLC15A5, SNTB2, WDR93, ADAM28, CYTH1, ZNF148, SASH3, CRIP3, FOXO3, BARHL1, MUCL1, SCN4A, RPS6KA5, RNASE10, RAB44, GAS2L3, QPCT, NRBF2, SH2D4A, ATG7, BDKRB1, BICD2, HNRNPA3, NDUFAF8, GATB, TMOD1, ARHGAP25, CSNK1G3, SNORC, SETD2, MDGA2, PAK6, BNIP5, NBPF3, CLCA2, CD2, CDIPT, MGST2, NHS, PEAK1, CCDC8, IFNA6, SULT2B1, KICS2, C5orf22, KIF20B, SPPL3, ZNF277, SCPEP1, PPP1R12C, LYPD6B, UBAP1, CYP27C1, TSGA10, NFASC, CXCR1, PGM2, IQCN, STAT1, ZNF684, NUDT16, PDC, TES, ZNF397, TIMD4, NDUFB4, UPP1, QKI, DUSP10, CYP3A7, SH2D1A, HINT1, PDGFRL, NAGK, IKBKG, MB21D2, UBA3, ODF2L, SYT17, ZCCHC12, RELL1, FMOD, DRC8, HOPX, SCGB1A1, CAMK2A, A2ML1, CRISPLD2, LRRN3, CCDC117, SLC6A11, FAM3C, MICOS10, AGPAT3, YWHAH, ANGPT1, DIRAS2, KLRG1, RASGRF2, HSPH1, PPP2R2A, PTPN23, HPSE, FSD1, NXPE3, CYBRD1, CSH2, NPPA, RBM4B, MFHAS1, KDM6A, NACC2, CORO1A, ICE2, SFMBT2, MAFB, SHLD1, CEMIP2, ATP10D, HEATR5A, CACNA2D2, GPA33, TMOD3, SYN1, MPRIP, PURB, FAM194C, TEX264, ZMIZ1, RAB3IP, ZCCHC2, POU2F1, HS3ST1, CTSO, SPAST, ALCAM, FCRL3, SLC9A6, NAV1, RAPH1, INPP5F, ACER3, DPYSL5, ACTR3C, GGA1, OR7C1, SARAF, NR2E1, TRIM22, BTG2, TLE1, DAPK2, C1QTNF7, SH2D1B, PDE7B, GYPC, RAB5C, DYRK1A, UNC13B, ARMC8, SLC35B1, SLC39A9, COPRS, PRR23E, NCALD, STXBP6, CTNNB1, CPNE2, STK38, ZHX3, KCTD12, SYT6, CLEC4A, TNFSF13B, HSD17B10, TMEM87B, PRDM10, TFAP2E, SLC8A1, MAPKAP1, ZBTB18, DIPK2A, SLC15A4, MAGEB16, CHMP7, GLOD5, LARS2, DNAI7, EXT1, CLINT1, ATP10B, TMEM123, SYK, SBF2, PPP3R2, PCOLCE2, RNF157, SNX31, H2BC13, SALL3, FOXP1, RBP1, ARPC2, GRAMD1B, PRLHR, HAAO, CLEC4M, FAM13A, AKR1C2, CRLF2, MAP4K4, ZBTB38, RUNX3, TRMT11, ARL6IP6, ZBED1, RABGAP1L, CEP164, VPREB1, QPRT, BRMS1L, PLCL1, TCF4, XKR3, FLT1, LIPT2, ZCCHC24, RAPGEF2, RANBP9, PRMT8, TSHZ3, TRIT1, MEOX1, FLT3, PLA2G4A, PIP4K2A, COLGALT1, DNAJC10, LTBP2, ARHGAP18, BCL2, PRDM7, NUP210L, CLMP, CALHM5, EHMT1, AGFG1, WDHD1, OXSR1, SDC2, PJA1, SYNM, CPNE5, SKOR1, TCF7L1, APOBEC3G, CFAP36, SPRED1, CLSTN1, ABLIM1, ACTRT1, UBAP1L, TSBP1, SERP1, CNOT4, CACNB4, SEMA4F, TCF12, C1QL3, ITGB6, LRRC4, CHRAC1, THAP2, GJA1, CENPP, RTN1, RBMX2, NSD3, WDR13, MARK2, CREB3L1, TBC1D22A, SH3KBP1, ADHFE1, BICD1, PDE8A, SPIN4, CREG1, NDFIP2, C1orf159, C4orf51, GALNT11, SMIM23, CUX1, TRPM1, RABGEF1, CAPN1, LDHD, EDEM3, KIF1B, TRIM36, KCNK9, CRY2, DUSP1, ACSL4, GYPA, RBM43, LACC1, ATXN7L1, GOLGA4, EBF1, LCK, LRRFIP1, ELOVL5, KCNJ16, UBAC1, TNIK, CCDC158, TNFSF8, RAB2A, MED24, VWA2, SCAF8, RREB1, AGPS, VAPA, LDLRAD2, REC114, PRKAG2, CDC42EP4, NNAT, NMNAT3, STAU2, TECR, SMPD3, CCPG1, TANGO6, DUSP6, CIBAR2, SEZ6L2, ZNF629, FGD3, INTS6, SLC22A11, SPRING1, MSH6, PTGS1, AMOTL1, SLC25A42, ADSL, GPR12, IFNW1, TOGARAM1, CAPZA2, C11orf58, MBNL1, GNS, XIRP1, LAMP3, OR10J1, PARN, SDR42E1, PIK3AP1, CCDC71L, AAGAB, DGKD, CYBC1, TRAF1, TRIM2, EIF3H, CTNND2, DPM2, MYL10, GFI1, FER, ANKH, RFX8, USP25, AMDHD1, DHX36, RAB39B, AFAP1L2, CEP350, HIC1, RUBCN, ASMTL, PRSS35, SLC35F3, SLCO6A1, RPH3A, ARID1A, EFHD2, COG1, ACACA, PMFBP1, WDR70, CCNA1, TLDC2, ZBBX, MTM1, PDRG1, CCN4, SSBP3, GPX7, SIRPD, TMEM131L, RUMY1, CEP120, PDLIM5, HNRNPL, HDAC9, MAGEF1, PRXL2A, MRRF, ARHGAP20, GAREM2, STAMBPL1, PHTF2, FAM209B, TARP, PIK3R3, NOD1, SOS1, IL17RA, SRBD1, ADGRF1, TRAPPC9, MAP1LC3C, PTPN2, RSL24D1, IREB2, PPM1L, GJD3, RAC2, DHFR2, ZC3H12C, ASCC3, EVL, PRDM1, LIPJ, IDH2, CNIH3, ZYG11A, GALNT4, FGF7, SLC46A2, SMARCA2, SIGLECL1, TMTC2, LGALSL, SUFU, SLC24A3, RNF216, PPP3CB, MAT1A, ARHGAP32, HMBOX1, ABTB1, ZG16, KANSL3, TUBE1, ANKRD55, HEXB, PTH2R, CD55, GXYLT1, CXCR4, TLL2, ANKS1A, TOP1, SEC14L1, KCNS1, AMMECR1, UBE2E1, C1orf105, CDH6, ITGA6, ZCRB1, SAMD13, TMEM244, CDS1, HIVEP1, TEC, ATP7B, TUT7, XKR6, LAMC1, BBOF1, MVK, MFF, SLC2A9, BCAT1, ELK3, GJD4, CTDSPL2, EGF, ADRB2, ANAPC7, MAP3K8, CHST15, UAP1, ITPR3, IDNK, DTWD1, RGS9, CEP20, RNF111, NOTCH4, GTF2A1, SLC35F2, LEFTY2, EID2B, LRCH1, TBC1D9B, LARP4B, OLFML3, HHLA2, BTBD9, TFEC, STK39, TGFB3, BRD1, GTF2IRD2, GIMD1, CLDN10, PKDCC, GHR, RPP40, DOP1A, KCNQ4, CYP24A1, PNO1, GKAP1, PEX13, FRMD3, OR1D4, LZIC, MID1, PTPN9, ELK4, NR5A2, MYRIP, MYB, ARRDC4, CLTA, MYSM1, CDR2, GOLT1A, ARFGEF1, HACE1, ZDHHC14, MSRB3, CRKL, HOMER2, CHCHD3, CHST1, PPP1R17, LCA5, COG2, FASLG, MTARC1, SOCS6, ADGRB3, CNNM2, RBMS1, PISD, BTRC, PTGDR, PFDN4, RLF, C11orf97, GPR142, PPP1R12B, ATP11C, DPH3, DOCK10, PARP11, GSDMC, NCAPH, KCTD2, KIAA1671, PDZRN4, SPATS2L, ATP7A, SCN7A, PDGFC, CKMT2, NEUROD2, CD300LG, HCN4, SOX7, GNG7, THOC1, ETFBKMT, CFAP43, NRP1, FLNB, KIT, EEF1A1, ACP3, LDLRAP1, DOCK7, ARHGAP24, STOML1, GADL1, SV2C, NPPB, ADCY8, GRK3, TYW2, EFCAB5, WWOX, HLA-C, SEC16B, LPAR3, BCOR, HMGCS2, IL17C, KIF26B, HUNK, FAM81A, LYN, CDKN3, RAPGEF4, PUS7, TRIB2, CHAF1A, MSMO1, LHX9, BCAP31, BACH2, SC5D, NRCAM, AHCYL1, DRC11, RUNX1, INSL3, DUSP16, ARHGAP19, ZAP70, KIF16B, CDC42BPB, FAM170A, VEZT, IGIP, SOCS2, ACVR2A, RERE, HSDL2, CR2, B3GALT1, FAM228A, DEPDC7, GPR82, TFAP2B, CFAP144, XCL1, ST3GAL4, SLC39A12, EXOC2, TSN, SUPT4H1, C17orf67, PTGIS, LOXL2, CDYL, POLE3, MPP3, POMZP3, SERTAD2, ATP2C2, RPS6KA3, PAK1, MATK, MGARP, TWSG1, BPIFB1, EZR, BCAS3, KITLG, IQSEC1, APOBEC3F, STARD13, RAB10, PSAT1, AGTR1, DDX6, MAPK1IP1L, COLGALT2, AP1S2, DGKG, LRRCC1, KDR, DPF1, NTMT1, CRB2, GRIP1, WDR75, URI1, PI4KB, DPH6, USP32, DGKZ, TRPC6, DENND1A, MYH3, SGK3, SLC39A14, PTGFRN, EIF4E3, APP, TTN, PKD2, TNKS, TCN1, STARD3NL, NUP160, BIRC3, DLC1, KDM3B, MOB1B, MIOS, HIVEP2, SSH2, CDH5, ALG10B, SMAD4, GSAP, KHDRBS1, TNFSF15, CEP41, FAM151B, KBTBD11, LRRC8D, CD36, DNASE1L3, TMEM116, PKIG, SIRPG, PROM1, PLXND1, ADAR, CNNM4, HUWE1, TBC1D1, LRP12, KCNC4, ME3, MAP2K6, ARHGAP23, PROK2, TBL1X, SYNE1, PARD3, NPAS3, KIF3C, CERT1, TRAP1, TLR5, VEGFD, PDE2A, PELI2, CTSC, CD276, NIPBL, CDK17, SBNO1, CHRM3, ZBED3, ODF1, MALSU1, PDE1A, ZBTB16, TMA16, GUCA2A, DAAM1, NPEPPS, CTSH, TSC22D2, BCL11B, GFOD1, PGPEP1L, ASAH2, CD5, SAT1, CAPN2, OLFML1, CABLES1, CD46, SLC1A3, CD1D, USP6NL, PRAME, ARSD, SLC71A2, ZNF407, RAG2, SMG6, ADARB1, GALNT2, ATF1, MYO1G, ZNF557, GPRIN3, RNF220, KAZN, FGF18, SLC2A13, ZNF703, ANKFN1, SMIM22, LAMC3, MXI1, INSYN2A, INAVA, SNRK, BMAL1, TRPM4, LRRC30, ICE1, FSTL1, GCLM, ZBTB17, ABCG4, AADACL4, DONSON, ARNT, NCOA6, SPRY2, SMG1, HOXA1, ZNF516, UBL7, DZIP1, PPARG, ZNF280B, MRPL14, CASP8AP2, STMN2, WDFY3, DNAH7, UBASH3B, IFNA4, RAB4A, BTLA, FAXDC2, SDHD, CDK8, APLN, HTR2C, THUMPD2, PLXNA2, SEMA3C, EDIL3, GADD45G, CKAP5, FBN2, ZNF365, INSYN2B, CCNE2, PPIAL4G, EXTL3, ADAMTS8, GABRA4, AGR3, CSMD2, MPC1, DACH1, TMEM74, HEG1, GALM, GGTLC1, DSE, SRRM3, TYW1B, PRKCE, IL37, ARHGAP15, PPM1K, SAMHD1, ACTL7B, SLC9A7, PLEKHB1, AZIN2, IL10, BRCC3, TNFRSF19, MEF2C, SEC22A, NECAP1, ITFG1, LPL, ABTB2, SGMS1, STK35, MAVS, PRL, SLIT1, NINJ2, FAF2, PRX, CATSPERT, CDRT4, AKR1B10, GPR149, ARL4C, B3GNT7, NRP2, RTKN2, EGR2, UACA, RNF212B, SLC16A11, EXO1, LTF, STK26, AGGF1, PLXNA1, RGS12, PARP12, TMBIM6, MYOZ2, ZFAND3, SLC16A2, CDC42EP3, PDK1, FOXJ3, WWC2, UBQLN1, INSM1, GOPC, DNAH11, GNAT3, TAF4, CYP11B1, PTPRE, FBXL4, LY86, RBPMS, SIPA1L2, FBXW10, PPP4R4, GADD45A, DOCK2, CACNA1C, TG, AGFG2, PHACTR2, SEMA3F, PTX3, TESK2, CCNQ, ESYT3, CD82, DLG1, METTL6, ALDH1L1, TP53BP1, PTEN, LIN52, NDUFS6, PHKB, ORAI3, TMEM67, KCNK13, SMIM20, WDR27, MECOM, MAML3, C1RL, CA6, CUX2, REPS1, SLC35F5, FOXN3, CAST, APOB, CYP4F8, PPIAL4C, ZNF41, LY75-CD302, BMAL2, OIT3, TNFSF18, AMBP, OFD1, TET2, CCDC50, NRXN3, SIRT5, CPLANE2, F3, FAM149B1, SLC14A2, NFKBIA, MAF, SPAG9, ATG14, DERL1, EFHC2, MAN1C1, NCBP2, DNAH1, PLAC1, XYLT1, MRTFA, SLC10A6, LRRC31, FHIT, KAT6B, VIT, LARP1B, SNAI1, SORL1, MASP1, DAB2, SLC23A2, SMYD3, NREP, MOAP1, SEC11A, SH2B2, KCMF1, AKR1C4, GDPD4, TRMT13, SCP2, C3orf70, NF1, CAP1, CEP44, MSN, CCR3, FNDC3B, LARP1, ENO1, TRIB1, GRHL2, ARHGEF4, XRCC2, RTL10, OTULINL, TALDO1, NSUN5, FIGNL2, PDCD6IP, C5orf24, ABCD3, FAM241A, TESPA1, ARSB, LRP6, RBKS, SERTM2, HK2, ARHGAP22, GCNT2, THOC2, TACR2, DSCAML1, HIPK2, TNS1, RNASEH2B, FOXC1, ZBTB7C, FKBP6, C1orf167, NRXN2, RNF11, MAP3K13, GADD45B, SRGAP1, GTPBP2, SGCG, C1GALT1, OR6S1, DDR1, CYRIA, CD99, CKAP4, FGL2, CLRN1, PLAAT3, SATB1, MRTFB, FKBP11, B3GALNT1, RCVRN, COLEC12, P4HA1, RHOV, LRMDA, PARVB, ERAP2, CYFIP2, IGFBP4, RAP1GAP2, C1R, DACT1, RASSF2, VSTM1, MED27, SERINC5, NEDD4, DHX15, VASH1, STAP1, ANKRD33B, LYZL4, TECPR2, CCDC83, NSD1, TRPS1, SLCO5A1, PHACTR1, ST8SIA1, MYLIP, VRK1, PHC2, ANKRD53, PRKCH, NAT10, PROCR, HDAC4, CAB39, MINDY3, RBM22, NCOA3, TRMT9B, CNST, EFNA5, TMC6, TICRR, LRBA, CLIC5, LIPF, ZDHHC7, PRPS1, CMKLR1, SPRY1, PHF14, S1PR1, MAST4, SNAPC5, TGM2, DAB2IP, TMEM170A, HABP2, TFDP1, DCAF4L1, MAP7D2, DCAF8L1, SERGEF, EMP2, TSC22D3, BARX2, TRIM55, TBC1D20, ACAP2, PADI4, MS4A1, STMND1, ERP29, BTBD3, OXR1, FRMD4B, C9orf72, MRPL42, TAC3, OXGR1, TRIM44, NSMCE2, IL17RD, IQGAP2, GAPT, NRSN2, PDHX, ABHD12, PRDX1, SLFN11, TTLL10, ALDH1A3, STIM2, SRSF7, MGLL, RASGRP3, CYSTM1, ST6GALNAC1, IKBKB, TSLIG3B, AICDA, PRKCB, MBOAT4, KCNA3, MIGA1, FAF1, CHD5, TNFRSF8, TNP1, MIOX, HERC1, TNPO3, APAF1, LEP, NSUN7, PTGS2, HASPIN, ATP6V1C1, COL9A3, ZNF780A, SLX4IP, GPR6, PPP6R3, VPS8, TNFSF10, TCF7L2, RIN2, ADK, CPSF6, RASGEF1B, ANAPC16, SINHCAF, CSTA, ITGA9, STAM, NISCH, KBTBD8, TNFSF11, CHST2, OPHN1, RASA2, ADGRV1, PHF3, MCM2, LRRC27, LIX1, NAA25, TMEM236, VWA3A, SLC41A3, PSMB5, CPM, CMA1, NEK6, DRD3, CD302, PGCKA1, IL12A, ADD3, SOX5, RCOR1, CNGA1, GNA14, COL14A1, SIPA1L1, SLC26A4, ZNF451, SEMA4B, NOX5, TBPL2, CDK3, ZNF521, TMCC1, TENT5B, CHN1, LSM1, TMEM200C, CDH1, MTMR10, DMRT3, SPINK2, GFRA2, AKR1E2, EIF4G3, SKAP2, PRMT3, SIK2, MPZL1, SLC27A6, CAPN11, TENT5A, TMEM117, HS6ST1, GARNL3, KLF6, MTRF1, ARMC9, PIK3R1, ALPP, GZMM, SLC4A3, TNFRSF11A, CCNL1, CENPU, PCSK5, KDM6B, COMMD10, GTF3A, GPR34, ZNF827, ALG14, SMCHD1, ETNK1, STK38L, GLIS3, GMPR, ZNF608, TBXAS1, ADGRL1, HDX, BTAF1, TSPAN18, DTX4, ATP6AP2, TEX2, KAT2B, MYBL1, LRRC4C, ITCH, HNRNPH3, SLC22A16, CCSER2, MSC, SLC2A14, ATP5MC3, SHOX2, PER2, APBB2, CDC50B, ERMP1, CSGALNACT1, GOT1L1, ERBIN, SCHIP1, ALX3, DNMBP, GABRR2, AK5, CLIP4, MAPK8, ZNF462, LMO2, ASB7, WNT11, STC1, TXN, TMEM270, BLTP3A, GAS7, CLASP1, SRI, MAP2K2, ETFA, ARIH1, ZNF704, SYNPO2, MSRA, DISC1, TMEM53, SLC35E2B, EXTL2, CRIM1, RBBP8, COCH, SLC22A15, PRR16, CD180, EVI5, CALN1, STAG1, GPR161, CNOT11, ELOVL3, TM4SF4, SPATS2, SEMA3D, DDC, DAP, ANG, SAYSD1, FGF14, SLC29A3, UBE2K, PIK3CA, BMS1, USP7, CCDC200, TBC1D2, A4GALT, SPINK14, PIEZO2, RHOXF2B, DTNB, LRRC49, TCP11, BUB3, ZC3HAV1, MTA3, NIPAL2, FAM124B, PLA2G4F, NCK2, ADCY9, OPA3, PRKCQ, KIF13A, KIF2A, RAPGEF3, HYDIN, GPR141, PRR5L, TSHZ1, CDK6, SLC22A13, PYDC1, TRAF6, GLE1, CLPB, N4BP1, PRKX, COBL, RGS3, SCAF11, COPS8, XYLT2, TGM6, PLB1, CHST7, LBH, FSTL5, PMAIP1, GNAQ, TMEM158, NUMB, THBD, MCUR1, PXT1, TMPRSS9, EZH2, OXNAD1, HTRA3, NPL, GJA10, MICAL3, TLK1, RIOK1, ZPLD1, SLC45A1, ARK2N, TMEM128, NABP1, BCL2L10, IER5, HEY1, YAF2, LBR, ASIP, RNF217, CEP85L, PLPP7, RFK, RIIAD1, INPP4A, ADGRG7, PALM2AKAP2, SGK1, CRTC3, WDR20, CDV3, VDAC3, MAP2, FLI1, TBC1D9, ARID4B, SLC38A6, NASP, GREB1L, SIVA1, TENT5C, RHOBTB3, FNBP1L, RTTN, RAPGEF6, TMEM163, DPYS, RIN1, ARHGEF9, RB1, CHCHD6, RGMA, KDELR2, THTPA, SLC24A2, APOF, HLA-DMB, TGFBR2, DCD, SLC2A8, DYSF, PLPP1, CASP8, KLF4, C12orf75, DCAF5, SMAD6, HDLBP, SMYD2, ZNF770, DYNLT5, ERG, TNFSF4, SESN3, KCNK5, NDST3, SDK1, C7orf33, PAQR5, HELB, RPRML, SCARF1, TIMM21, CASP7, PAK3, NPC1, SREBF1, PPARA, KLF2, CRACDL, LRP1B, WASF2, TRMT5, EIF2D, UTRN, ZSWIM6, FRAT1, RYBP, GART, ZNF746, SRPK2, APOBEC2, PLCH1, CSNK1A1, ERI2, HSD11B1, RIPOR2, OSBPL9, TSPYL5, PTP4A2, CRTC1, ACKR1, DUSP4, JAK1, TRIM9, SEMA5B, ZNF275, PPP2R5A, ABLIM3, DPP9, PLXNB3, MEX3B, KDM7A, USP18, FAM107B, RAD54L2, EIF2S2, ANKRD44, GCNT1, JDP2, WDR38, BOD1, FUT5, ITSN2, CCL20, LHFPL5, OPALIN, CHKA, RTN3, PREP, ITSN1, UGT3A1, LRP5, ECT2, CERK, SLC35B4, ZNG1E, ASGR1, KCTD17, ZNRF2, RALY, ABI2, TAS2R60, VCAM1, SELENON, RIN3, EEFSEC, LYVE1
Column: cr20161x7.xlsx-1D_comEw-Unnamed_13

Genes (330): ATP2A3, MAFA, AKT3, PARP11, CCL2, CHAC1, NTMT1, LMX1B, LSM6, NOL4L, DPYSL4, MGAT4A, ZNF678, CD7, TRAPPC11, ACOT11, OPTC, LGMN, TTYH3, ZBTB43, RUFY4, SHB, CNGB1, ECHDC3, USP25, MMP13, CSPG4, SCARB1, PHTF2, UACA, SLC7A5, MMEL1, CLEC18B, ZNF205, KIAA1755, SLC1A7, COPS8, PHLDA3, AK3, CD6, VWF, FOSL2, FOXP4, SHC3, BRSK2, ITGA11, CLEC10A, MGAT3, ADGRB1, SNX32, NFIA, ITGB5, ZNF557, PLPP3, PRMT2IP, EGR3, OTUD7A, NBPF15, EGFL7, MAFB, TNFSF8, PRDM1, IRAK1, EXOC3L4, LIF, FLT1, BCOR, NTSR1, DENND3, PRCD, BCL9, STMN1, MLPH, ETV5, DHRS3, KLF16, GAS7, FURIN, PLA2G2F, LDB3, STIM2, SLFN14, DDX3X, SLC30A2, FOSB, LRRK1, MYOF, TBC1D16, SYCE1L, ME1, ZNF771, GJA3, MACROH2A2, GNG7, ERRFI1, PSMG1, PDCD1, MYL4, ASAP2, EEPD1, HES1, LYPLAL1, KCNMA1, ADAMTS10, EPB41L3, MATK, GADD45B, KCNQ1, PLEKHG3, RXRA, CYP1B1, FAM156B, EPOP, EGR4, CABLES1, CRLF2, SLC45A1, CA4, PRR5L, NRIP3, TRIM56, MACF1, PBDC1, TRAF3, TNFAIP2, HOXB1, DUSP5, CDKN2C, MYBL2, CCNE1, CLPTM1L, BIN1, CNR2, YBEY, TIMP3, TBCC, TGDS, IL1R1, DNAJB6, BBC3, SMIM20, CHSY1, MICAL3, PLA2G6, HTT, STON2, UBAC1, SLC22A8, XIRP1, GTF2IRD1, PLXNA1, CCDC177, SNX9, LRRC32, SRL, TNS3, JPH3, AUTS2, PALLD, CHST15, TNFRSF21, DRGX, KIR2DS4, MEIS3, MGLL, RPL19, TBL1X, TAF1B, PPIAL4D, ACKR3, CBX4, NUP42, GRAPL, ZSCAN30, ADGRB2, FAM9C, GCNT1, SERPINA6, AHRR, SMAD7, MCTP2, PITRM1, C17orf75, DYNC1H1, F2RL3, LINGO1, SDC3, INCENP, TRIB1, SMIM12, RET, AP1S2, CRELD2, TIFAB, GINS3, NRXN2, NFATC1, HS6ST1, MEOX1, ZNF213, EPB41L1, CDCA7L, KIZ, LPIN1, CPPED1, NAALADL2, TCF7L2, MAF, EPHB3, ACVR2A, KDM4B, CCT5, GATA5, BNIP3L, KCNG2, ZNF445, PROZ, ATP6AP2, CLEC18C, RAD18, RIN2, CALML6, CCDC88C, CTDP1, NDEL1, PDGFB, PRM1, GPRC5C, IL20, EXTL3, NARS2, GNA12, KLF4, RNF182, IL9, ACTG1, SRD5A3, TLE3, FIGNL2, ZNF329, TGFBR1, EDN2, TFCP2L1, CARD11, NRIP1, TMSB10, MED13L, ECE1, KLF2, SPOCD1, CPT1A, CBFA2T3, ZFP36L1, GALK1, MRC2, SEZ6, CMIP, INPP5F, KLF11, ABLIM2, MRPS23, FRMD4B, JARID2, POU3F1, INPP5A, PHACTR1, ACTB, QKI, OR10G7, NUMBL, GPR20, ROBO3, ANKRD9, SPRY4, TIPE3, SYT17, NACC2, FBRSL1, TEX44, MYOG, SELPLG, SLC9A8, SLC45A4, HMG20A, ZCCHC24, CELSR3, TOP3B, LTBP4, CHD7, GRB7, PHLDB1, LMTK2, ALOX5AP, ADAR, WTIP, SIGLEC10, IGSF21, VAPA, PLEKHG6, TOB1, NPAS2, C10orf71, ZNF365, IER2, LMNA, ZMYND11, CD82, FGFRL1, GUCY2D, PDE4D, PTMA, PSTPIP2, EGLN2, LTBP2, EGLN3, PITPNM3, SPSB1, MEGF10, PPCDC, SH3PXD2B, TSPAN3, RSPH1, TRNP1, NECTIN1, KLF13, PRKCZ, EML6, GALNT9, IRF1, LRRC74A
Column: cr20161x7.xlsx-1E_comEp-Unnamed_13

Paper: PMC4746609 (part 7 of 7)
